Paper: PMC12666468
Gene lists read by software from the paper's tables and supplementary files (Rummagene). Names were converted to human gene symbols, whatever the organism studied; row order is not kept.

Column: CAS-116-3403-s002.xlsx-22Rv1-Table_S1
Genes (199): AASDHPPT ABHD8 ACADSB AGAP5 AHDC1 AKAP6 ANKRD23 AOPEP AP2M1 ARHGEF26 ARHGEF40 ARL16 ATM ATP6V0A1 ATP6V1A ATP6V1B1 ATP8B3 AUNIP BHLHA9 C10orf53 CA8 CABP4 CALCB CALHM1 CCN4 CDC5L CDR2L CENPF CFLAR CHM CHSY3 CIMIP6 CMTM3 CMTR2 CNBD1 CNTNAP1 CPNE3 CPPED1 CPQ CR2 CRYL1 CTU1 CYP2R1 CYP4B1 DBP DCX DDB2 DEF6 DHRS2 DNAAF11 DNPH1 DPAGT1 DPPA2 DUSP7 ELF4 EML6 ESRRB F2 FAM135B FANCG FFAR2 FGF11 FGF5 FKTN FTSJ3 GCLC GFI1B GKN2 GLMP GNG11 GPR153 GPR55 GPR83 GRAMD2A GTF3A H2AJ HCRTR1 HNRNPH2 HTR2B IHH INMT IQSEC3 IQUB ISL1 ITCH ITGAD ITPA ITPKC JPH4 JRKL JUN KCNG4 KCNK12 KDM4A KHNYN KIF1B KIF27 KLHL4 KNSTRN KRTAP22-2 KSR2 LDLRAD4 LIG1 LIG3 MAF MAPKBP1 MCF2L2 ME3 MEGF8 MMS19 MOSPD2 MRGPRE MS4A10 MT3 MUC20 MUS81 MUTYH NAT16 NEIL1 NFKBIA NKX2-1 NOTUM NR5A2 NRG1 NTRK2 NUDCD2 NXT2 OGDHL OTOP2 OTUD7B PARVA PAX9 PIEZO1 POLA2 POLB POLE4 PPP2CA PPWD1 PRMT7 PRR23B PYGL PYHIN1 RAB11FIP5 RABGEF1 RAD54L REG3A RHEBL1 RHEX RNASEH2C RNF19B RNF208 RPL35A RPS16 RPS6KA1 RSL24D1 SH2D6 SH3GL1 SH3GLB2 SLAMF9 SLC15A2 SLC3A1 SLC4A11 SLC8A2 SLF2 SMNDC1 SNX12 SOS1 SOS2 SP5 SPATA31H1 STAG2 STARD13 SURF4 SWSAP1 SYNC TBC1D16 TBC1D8 TCL1A TFF2 TMEM176A TOM1 TP73 TPBGL TSHZ2 TUBA8 UNC13D USP27X VARS1 VPS4B VPS51 WDR1 WDR76 YIF1B ZBTB43 ZC2HC1C ZNF629 ZNF662 ZNF709 ZSWIM7

Column: CAS-116-3403-s005.xlsx-DU145-Table_S2
Genes (226): ABCA10 ABRACL ACVR1C ADORA2B AGK AGR3 AHCYL1 AIMP2 ALDH4A1 ANG ANKRD13B AOX1 AP5M1 APOL1 ATM ATP10D ATRX BCAP31 BCL7B BOD1L1 BPIFA3 BRCA1 BRPF1 BRWD1 BTBD6 C18orf63 C2CD5 CA2 CALHM5 CARNMT1 CAVIN1 CBLC CCR4 CD80 CDH5 CHCT1 COG5 COMMD3 CORO1C CORO2B CSNK2A2 DCAF12L2 DCAF16 DEFB119 DEFB127 DNAJA2 DPP10 DPT DTD2 DYTN EHMT2 ELOF1 EME1 ENTREP2 EP300 ETAA1 ETFRF1 EXO1 FAM117A FAM120AOS FAM131B FAM133B FANCA FANCB FANCD2 FANCF FANCL FBXO28 FGD3 FIS1 FRK FUNDC2 GALNT4 GHDC GPAT2 GPHA2 GPR176 GSPT2 GUSB H2AX HACD2 HASPIN HDHD2 HELQ HSF1 HSPA4 IL9 ISM2 IVD JMJD6 KCNJ3 KDM2B KDM7A KGD4 KLHDC8B KLHL9 KRT34 LIG1 LIMCH1 LMNTD2 LRCH4 LRRC4 LTA4H LY6K MAGEB1 MANBAL MAP4K4 MAPK1IP1L MARK2 MATN1 MBNL1 MCM9 MIS18BP1 MIXL1 MND1 MNT NCF1 NCOA6 NFE2L1 NIBAN2 NIPAL4 NKIRAS2 NMNAT1 NRAP NXT1 OMD PALB2 PCDH12 PCDHB5 PELI2 PER3 PJVK PLA2G3 PLEKHG4 PNRC1 PPEF1 PRKD2 PRKRIP1 PROX2 PRR18 PRRX2 PSAPL1 PSMC3IP PTMA PVRIG PYGL RAB4A RAD54L RAMAC RMI2 RNF139 RSPO3 RTN3 SASH3 SATL1 SCAI SCN11A SELENOH SF3B6 SFRP4 SIPA1L1 SIX1 SLC12A4 SLC16A14 SLC25A14 SLC25A33 SLC30A8 SLC39A1 SLC39A9 SLC9A6 SLFN12L SOWAHB SPIDR SQLE SRPX2 ST8SIA2 STAP1 STARD3 STT3B SUPT20H SWSAP1 SYT9 TADA2A TAF5L TCAP TCEAL3 TDP2 TMEM132E TMEM139 TMEM164 TMEM176A TMEM33 TMPRSS4 TOR1AIP1 TP53 TRH TSC1 TSC2 TSPAN32 TSPYL2 TTF2 TYRP1 TYW1B UBL7 UGCG UPP1 VPS37D WDR26 WDR73 WDR76 WFDC10A WNT11 XKR9 YWHAG ZBED4 ZBTB2 ZC4H2 ZCCHC4 ZGPAT ZNF16 ZNF460 ZNF467 ZNF675 ZNF750 ZNF91 ZSWIM7

Column: CAS-116-3403-s007.xlsx-LNCaP-Table_S3
Genes (183): ABCC4 ACIN1 ADAMDEC1 AIMP2 AKR1C3 ALDOB APOC1 ARAP2 ARHGAP32 ARIH2 ATM ATP8B1 BCKDHB BKGD BLM BMAL1 BMP1 BRCC3 C1orf54 CA14 CACNA1E CACYBP CD164 CD55 CEACAM19 CENPT CEP135 CEP290 CHD6 CHIC1 CHRDL1 CHRM1 CIZ1 CLN5 COL8A1 CPNE5 CT47B1 DACH2 DCP1B DCTN6 DEFB112 DHX34 DLGAP1 DNPH1 DPYD DRP2 EDC4 EMILIN2 ENSA EXO1 FAAP24 FANCF FANCL FASN FGFBP1 FKBP3 FRG1 FXR1 FXYD2 GABRB1 GALNT6 GAN GAS2L1 GMCL1 GMFG GNAO1 GPCPD1 GPD1 GPR45 GUF1 H2AX H3C7 HIGD1A HNRNPH2 HNRNPUL1 HOOK2 HOXD10 HPF1 IL31 IL31RA INSRR IRF2BP1 IRF2BP2 KIF1C KLHL9 KY LAMB3 LARS1 LHFPL4 LILRB4 LILRB5 MAPK7 MARCO MEIOC MELTF MGAT4A MGLL MSI2 MUC5B NAMPT NAXD NEDD9 NFXL1 NHERF1 NHSL1 NLRP10 NRBP2 NSMCE4A OMP OPN4 PAQR5 PBRM1 PET100 PEX7 PIWIL4 PLEKHG1 PLXNA3 PNRC1 POLR3A PRKAG2 QPCTL RAB3GAP2 RABEP2 RAD54B RAD54L RBCK1 RCC2 RCOR3 RELCH RFC1 RIPOR2 RNASEH2C RORA RPL22 SCAND1 SFRP1 SHANK1 SIGLEC11 SLC25A1 SLC71A1 SLF1 SLF2 SLITRK3 SMCO3 SOS2 SOST SOWAHA SPIDR SPTBN2 SRRM4 SRSF1 SRSF7 SULF1 TARBP1 TBC1D10B TBC1D19 TCF3 THADA TMBIM4 TMEM202 TMEM47 TMEM52B TNFRSF19 TNS3 TOLLIP TPD52L3 TPK1 TRAK2 TRIB1 TRIM3 TSACC TTR TWSG1 VPS13B VWC2 ZFP36L1 ZGRF1 ZNF165 ZNF324 ZNF423 ZNRF1 ZNRF2 ZSWIM7

Column: CAS-116-3403-s008.xlsx-22Rv1-Table_S4
Genes (223): ACBD7 ACP1 AGAP6 AGXT2 AHCYL1 ALKAL1 ANKIB1 ANKS4B AP3S1 APAF1 AR ARID1B ARPC1A ARRB2 ARRDC4 ASAP3 ASCC3 ASF1B ATAD1 ATF4 ATP6V0E2 BAK1 BBC3 BCL2L11 C11orf58 C3orf80 C8orf74 CARNMT1 CASP9 CCDC42 CCDC6 CCER1 CCSER1 CCZ1 CD3D CDH10 CDH6 CDKN2A CENPK CERS3 CERT1 CHEK2 CHERP CHRM5 CLEC18B CLNS1A CLVS2 COASY COL4A3 CREBBP CTBP2 CWC25 DDI1 DDX19B DHDDS DHX29 DNAAF10 DNM1L EBPL EIF1 EIF3J EIF5 EMC4 ENPP5 EPB41 ESYT3 ETNK1 FIMP1 FMC1-LUC7L2 FOXA1 FRRS1 GALNT13 GBP5 GCSH GIGYF2 GJA10 GKAP1 GPRASP3 GRIN2B GRPEL1 GTF2E1 H2AC14 H4C12 HECW1 HNRNPA1 HNRNPR HSPA8 IL17RD IL17REL IP6K2 ITGB7 KCNH5 KCNK15 KCNRG KDM6B KIF11 KIF26B KMT2D KRTAP10-6 KRTAP5-3 LAMB3 LAS1L LCMT1 LEKR1 LMO1 LSM7 MAP3K4 MED17 METTL23 MFAP3 MMGT1 MOB4 MPLKIP MRM3 MSMB MTRF1 MYBL2 MYH15 MYH3 MYO6 NAA15 NDUFS6 NECTIN3 NIN NKX2-3 NOS3 NXN OPN3 OTUD1 PARP1 PDCD6IP PIBF1 PLA2G6 PLAC1 PLXNA3 PNPLA8 PRKG1 PRR12 PRTG PSMB2 PSMC2 PSMD6 PSMG1 PTEN PTGDS PTGER3 PTMA PTN PTPN11 RANGAP1 RASGRP1 REEP5 RFX4 RHOQ RNF19A RNH1 RPS15 RRAGB RUFY2 SAP130 SAP30BP SAT2 SCAF1 SCD5 SIRAL1 SIX4 SLC30A4 SLC4A1AP SLC66A2 SLC9C2 SNRPE SNX27 SOD1 SP1 SPACA4 SPAG16 SPDYE1 SPIC SPP2 SPTB SRSF6 STAC3 STON2 STOX2 TADA2B TADA3 TAF1A TAF1B TAF5L TAF6L TAS2R16 TEX14 TFDP1 TMEM129 TMEM196 TMEM255B TMEM270 TP53 TPRG1L TRAK1 TRPA1 TSTD1 UBE2D1 UBE2Z UBL5 UGP2 UNC13C UPK3BL1 UQCC5 USP28 VDAC1 WDR24 WRN XRCC6 YWHAG ZBED11 ZC3H4 ZCCHC9 ZFHX2 ZNF592 ZNF69 ZNF789 ZNF800

Column: CAS-116-3403-s004.xlsx-DU145-Table_S5
Genes (275): ABHD16A ABT1 ACSL3 ACSM4 ACTR5 ADAMTS2 ADGRA2 ADGRF4 ADH6 AIG1 AK6 ALG6 AP3D1 APOBEC4 APOM APPBP2 ARHGAP11B ARHGAP29 ARL4A ARMH3 ASIC2 ATP2A2 ATP8B2 ATXN7L3 ATXN7L3B B3GALNT2 B4GALNT1 BBS7 BCOR BCS1L BORCS5 BTNL9 C10orf67 C6orf132 CAD CASP5 CCDC124 CCDC51 CCDC60 CCDC88A CCSER2 CDKN1A CDKN1B CFAP251 CHD8 CLASRP CLTC CMTR1 COA5 COA6 COG1 COG2 COG3 COG4 COG7 COPS3 COX15 COX4I1 COX6B1 COX7B CPPED1 CRLS1 CRTC2 CRTC3 CS CSNK1A1 CTNNA1 CUEDC2 DCTN5 DDRGK1 DDX49 DENR DMRT2 DNAJC24 DOCK11 DUSP8 EIF3H EIF3I EIF4E2 EPB42 EPC2 EPS15L1 ERCC3 FAM162A FARSA FBXW7 FEM1C FKBPL FNDC1 FRA10AC1 FRAS1 FRAT1 FTSJ3 GATB GET3 GML GOT1 GPAT4 GPBP1 GPR143 GTF2A2 H2BC18 H3C3 HACD1 HBG1 HCCS HDAC3 HDAC8 HEMK2 HIGD1A HOXC11 IL12RB1 INF2 IPO11 IPO5 JAGN1 JOSD1 JTB KATNB1 KCNG3 KCNK6 KCNMB2 KCTD2 KDM3B KIF11 KIF15 LAS1L LDLRAD4 LRRC37A3 LRRC40 LRRC49 LY86 LYLDT1 LYRM4 MANEA MAPK1 MARS2 MARVELD2 MCM5 MED26 MEX3D MFNG MIOX MMS22L MRPL24 MRPL36 MRPL38 MRPS2 MRPS21 MRPS26 MTOR MYO10 NAT10 NCAN NDUFB6 NICN1 NKRF NLRP10 NOB1 NOC2L NODAL NOP16 NOP9 NPHP3 NSMCE2 NTF4 NUBP1 NUCKS1 OGFR ORMDL2 OTOA OXER1 PANX3 PARP3 PARPBP PCYOX1L PDCD11 PEX6 PFN1 PGBD1 PHF10 PHLDA2 PIH1D2 PINX1 PLCH1 PLEKHN1 PLIN2 PNRC2 POLA2 POLG POLK PPP1R13L PPP1R1A PRDM12 PRKAB2 PRODH2 PRP4K PRUNE1 PSMB5 PVR PWP2 RBM22 RBM6 RBMXL3 RDM1 RHEB RILPL2 RPAP3 RPL24 RPL31 RPL7L1 RPS4X RWDD1 SAP30BP SCO2 SEL1L2 SELENOK SEPHS1 SESN1 SLC17A3 SLC27A1 SLC7A8 SMPDL3B SNRPF SP140 STXBP3 STXBP4 SUMO4 SUN2 TAF2 TALDO1 TEN1 TESC TFAM TGFBR1 THUMPD2 THY1 TLX3 TMEM208 TMLHE TNFRSF1B TOMM22 TPP2 TPT1 TRIM43 TSPAN9 TTC1 TXNRD1 TYMS UBE2L6 UBE2Q1 UFM1 UMPS USP15 USP34 VASH2 VPS54 VWA8 WDR62 WDR70 WHR1 ZBED8L ZCCHC24 ZDHHC14 ZDHHC16 ZNF366 ZNF473 ZNF485 ZNF562 ZNF671 ZNF683 ZNF90 ZNRD2 ZW10 ZWINT

Column: CAS-116-3403-s001.xlsx-LNCaP-Table_S6
Genes (226): AATF ABHD8 ADPRS AFG3L2 AGA AHSP ALKBH8 ANKRD42 ANKRD45 ANKS3 APIP ARHGAP11A ARID2 ASAH1 ATP6V1E2 ATP6V1G1 ATXN3 BACH1 BCAP29 BCS1L BIN3 BNIP1 BPTF BSCL2 C9orf78 CAMLG CCDC51 CCDC6 CCDC70 CDKN1A CENPN CEP112 CFAP20 CHEK2 CHM CNOT11 CNTFR CPSF6 CSE1L CSTF1 CTPS1 CYP19A1 DAP3 DDAH1 DDX27 DDX50 DHPS DPF2 DTYMK DYNC2LI1 E4F1 ECE2 EDRF1 EIF1 EIF2AK4 ELSPBP1 EPHA6 ERLIN1 ERLN ESF1 FAM114A1 FAM167B FAXDC2 FBXO42 FCN1 FERMT3 FNIP1 FTCD GANC GFER GINS3 GLB1L3 GPBP1 GRAMD1C GRHPR GRIK2 GTF2A2 GTF2B GTF2I GTF3A GTF3C3 H4C3 HAUS3 HDAC11 HEXB HMGB3 HYAL4 IL33R ING1 INTS13 IRS1 JTB KATNA1 KCNA5 KIAA0232 KRTAP10-10 LCE2C LETMD1 LONP1 LRIF1 LRRC19 LRRC37B LRRC3B LSAMP LUZP2 MAFB MAML2 MAP2K5 MAPK6 MAPKAPK5 MED31 MFN1 MICAL2 MICOS10 MITD1 MMAB MOGS MRO MRPL43 MSTO1 MTOR MYBL2 MZF1 NBEAL1 NEIL1 NFRKB NFYC NIFK NMD3 NME3 NME9 NOL10 NR2C2AP NR2F2 NUF2 NXF1 PAPLN PARP1 PARP3 PCID2 PCMTD1 PELO PFDN5 PFN1 PGAM2 PGP PHB1 PHB2 PHF6 PIGG PIK3CA PLP1 PLS1 PNISR PNO1 POLR2A POLR2H POP5 PPAN PPAT PRDM15 PRKN PRR23B PSMC1 PSMD11 PSMD3 PTPN20 PTPN22 QRSL1 RARS2 RGS13 RHOQ RIC1 RINL RNF17 RPL11 RPL31 RPL5 RPL6 RPP25L RPS24 RPS29 SAMD9L SERPINB4 SIN3A SIX4 SLC19A2 SLC25A22 SLC38A2 SLC7A1 SMIM13 SNAPIN SNU13 SP1 SRSF10 SS18 ST6GALNAC5 STK38 STX18 TBP TEN1 TIMM17A TINF2 TLR9 TMEM131 TMEM183A TNFRSF25 TP53 TRIB2 TYMS UBE2G2 UBL4B UGDH UGT1A5 USP28 VDAC1 WDR20 WWOX XAGE3 XRCC6 XYLT2 ZFP14 ZNF134 ZNF141 ZNF493 ZNF684
